Paper: PMC11955776
Source: Rummagene, which extracts columns of genes from supplementary tables. Genes are given as human symbols even where the study used another organism, and not in the table's order.

Column: fphar-16-1552579.nxml-TABLE_1-Name
Genes (9): GSK3B PTGS2 SRC CCND1 ESR1 MMP2 EGFR MMP9 AKT1

Column: Table3.xlsx-Common_targets-Table_S3_Common_targets_between_compounds_and_diseases
Genes (44): EGFR MAOA ACHE MB ALK PARP1 NFKB1 F3 SRC PGR ALOX5 MET ESR1 ALDH2 MIF AR EPHB4 AKT1 CA2 INSR FLT4 ESR2 IGF1R TLR4 GSR MMP9 SERPINE1 SNCA GSK3B AXL PTK2 PTGS1 BCL2L1 TEK MMP1 CCND1 MMP2 KDR CDK4 BACE1 PDGFRB TYR PTGS2 GABRA1

Column: Table1.xlsx-Targets_of_effective_components-Table_S1_Targets_of_effective_components
Genes (106): ALK PTPN1 TPMT CDK4 CCNA2 NQO2 METAP2 CDK2 KDR ESR2 THRB AURKB CSNK2A1 AKT1 MAOA CA1 SRC EGFR ACHE FLT4 MMP2 NEK2 CYP1A2 EPHB4 THRA GABRB2 CACNA2D1 QDPR SNCA MIF F3 NUAK1 ALDH5A1 GABRB3 CCND1 AKR1B10 PLK1 MET PTK2B HSD11B1 CA5B FGR MAP3K8 AR AKR1C1 PARP1 GSK3B KCNA3 CA7 SQLE AXL IGF1R TRPA1 TLR4 TEK FUT7 ABAT GABBR1 CA2 NFKB1 GABRG2 KDM4A CA12 BCL2L1 INSR ALDH2 SHBG CCNA1 MMP1 HSPA1A CA13 XDH ADAMTS5 RNASEH1 SERPINE1 ESRRG CA9 IDO1 PTGS1 PGR PDGFRB AKR1C3 GSR CCNE1 AKR1B1 ALOX5 ESR1 PTGS2 DAO MMP9 KDM4E CA6 TYR CA14 GABRA1 BACE1 HCAR2 PTK2 GABBR2 CA4 MB LYN HSD17B3 CA5A CA3 GPR35
